Paper: PMC8095088
Source: Rummagene, which extracts columns of genes from supplementary tables. Genes are given as human symbols even where the study used another organism, and not in the table's order.

Column: medscimonit-27-e930552.nxml--Gene_ID; medscimonit-27-e930552.nxml--Gene_name
Caption: control group. Taken together, there were 23 common differentially expressed genes related to miR-1283 (**Table 2**)  Common differentially expressed genesJUNSTRNODC1PFKPEIF5NCEH1XPOTCERKSLC4A7EGFRIL6PTPN11RAP1BATF4DNAJB6TOMM34DDIT3SLC7A11VIMTGM2DUSP6EPAS1KLF6
Genes (23): PTPN11, TGM2, ATF4, PFKP, SLC7A11, JUN, EPAS1, SLC4A7, RAP1B, VIM, STRN, TOMM34, EGFR, DNAJB6, ODC1, XPOT, EIF5, DUSP6, KLF6, NCEH1, IL6, DDIT3, CERK
